Paper: PMC8460442
Source: Rummagene, which extracts columns of genes from supplementary tables. Genes are given as human symbols even where the study used another organism, and not in the table's order.

Column: 41436_2021_1204_MOESM5_ESM.xlsx-Lane-Merged_DiffExpGenes-Gene; 41436_2021_1204_MOESM5_ESM.xlsx-Lane-Merged_DiffExpGenes-ENS_IDS; 41436_2021_1204_MOESM5_ESM.xlsx-Lane-Merged_DiffExpGenes-GENE_SYMBOLS
Caption: the unfolded protein response and endoplasmic reticulum protein folding after induction of PPP2R3B (Table **S5**)  Supplementary table 5
Genes (85): ACP5, AHNAK, AHNAK2, ALCAM, ANKRD28, ANO6, ANXA1, ARRDC3, ARRDC4, BAZ1B, C18orf32, C21orf91, CCN1, CCN2, CCND1, CCNG1, CDCA7L, CDH19, CNDP2, CNN3, CPAP, CTNNAL1, DKK1, DLC1, ENO2, EPB41L2, EPHA3, GPRC5A, GREB1, HSP90AA1, HSPA1A, HSPA8, IGSF3, IL1RAP, LCP1, LIF, LRP1, MALSU1, MEF2C, MEGF9, MICAL2, MVP, MYOF, NASP, NDRG1, NET1, NOLC1, NT5E, PCLO, PDE4B, PHTF2, PIP4K2A, PLEKHM1, POU3F2, PPP2R3B, PRNP, PTTG1IP, RAB27A, RAB5B, RCAN1, RNF145, RNF20, SEMA3A, SERPINE2, SIRPA, SKAP1, SLAMF7, SLC11A2, SLC25A36, SLC45A2, SLC6A8, SMARCC2, SPRING1, SVIL, TBC1D14, TBC1D16, TGM2, TIMP3, TNIK, UBC, UNC5C, UQCRFS1, USP53, WDR81, ZNF608
